Gene lists read by software from the paper's tables and supplementary files (Rummagene). Names were converted to human gene symbols, whatever the organism studied; row order is not kept.

Genes (14): CASP8, RELA, IL1B, BCL2L1, STAT3, CASP1, CASP9, STAT1, CASP7, BCL2, CASP3, BIRC5, MCL1, CDK9
Column: plants-15-00115.nxml-Table_6-Gene

Paper: PMC12787952
